Gene lists read by software from the paper's tables and supplementary files (Rummagene). Names were converted to human gene symbols, whatever the organism studied; row order is not kept.

Genes (5): ANG, NF2, TBX5, UBXN11, USP9X
Column: OTI2022-3684691.nxml--Abbreviation_for_subscale
Caption: are input into the computer for coding. The contents of YPPQ are exhibited in **Table 1**  The contents of YPPQANTFAMSCHSOCDQVIOANGHOS

Paper: PMC9363219
